Paper: PMC12870850
Source: Rummagene, which extracts columns of genes from supplementary tables. Genes are given as human symbols even where the study used another organism, and not in the table's order.

Column: BLOODA_ADV-2025-017541-mmc1.pdf-0-Gene
Genes (46): ASXL1, ASXL2, BCOR, BCORL1, BRAF, CALR, CBL, CEBPA, CSF3R, CSNK1A1, DDX41, DNMT3A, ETNK1, ETV6, EZH2, FLT3, GATA2, IDH1, IDH2, JAK2, KDM6A, KIT, KRAS, MPL, MYC, NF1, NPM1, NRAS, PHF6, PPM1D, PTPN11, RAD21, RUNX1, SETBP1, SF3B1, SMC1A, SMC3, SRSF2, STAG1, STAG2, TET2, TP53, U2AF1, WT1, ZBTB7A, ZRSR2
